Gene lists read by software from the paper's tables and supplementary files (Rummagene). Names were converted to human gene symbols, whatever the organism studied; row order is not kept.

Genes (78): ALB, ALOX5AP, AMBP, APOA4, APOE, APOM, CAT, CLIC2, CP, CYGB, DUOX1, DUOX2, EPX, FABP1, GPX1, GPX2, GPX3, GPX4, GPX5, GPX6, GPX7, GPX8, GSR, GSTA1, GSTK1, GSTM2, GSTO1, GSTO2, GSTP1, GSTT1, GSTZ1, HBA1, HBB, HBD, HBE1, HBG1, HBG2, HBM, HBQ1, HBZ, HP, KDM3B, LPO, LTC4S, MB, MGST1, MGST2, MGST3, MPO, MT3, NQO1, NXN, PARK7, PRDX1, PRDX2, PRDX3, PRDX4, PRDX5, PRDX6, PTGES, PTGS1, PTGS2, PXDN, PXDNL, S100A9, SESN2, SOD1, SOD2, SOD3, SRXN1, TP53INP1, TPO, TXN, TXNDC17, TXNDC2, TXNRD1, TXNRD2, UBIAD1
Column: 12964_2025_2555_MOESM5_ESM.pdf-0-gene

Paper: PMC12690781
